Paper: PMC10790484
Source: Rummagene, which extracts columns of genes from supplementary tables. Genes are given as human symbols even where the study used another organism, and not in the table's order.

Column: 12882_2023_3443_MOESM1_ESM.xlsx-Supplement_Table_2-Unnamed_3
Genes (441): MACROD2 MLN CENATAC PHTF2 PTPN14 TFDP2 TRIP12 ARMC9 CLDN23 SH2B3 BMP5 SOCS2 UNC80 TCF21 PKD1 LARP4B TBC1D8 ANKRD28 WDR1 PPM1J AK5 MPRIP NDC1 A1CF VIL1 SLC16A12 CYP26A1 XYLB SPATA7 COL8A1 UQCC5 TMEM239 SORBS1 GREB1L ITPK1 OBSCN RNF112 ADGRV1 SHROOM3 THADA ZFHX3 PITPNC1 LANCL1 APOL3 NINJ1 UMOD STRA6 GIPR SYPL2 FYB1 NPLOC4 EDEM3 RBM47 SUMF2 PIK3R1 ART3 CYP2W1 SLC17A3 MECOM ARL15 SLC25A45 RDH14 ARRDC3 SH3YL1 ETNPPL DACH1 TNP1 GRHL2 ATF1 CDC14A IRS1 ADGRL2 RPL3L HMGCLL1 HDAC7 ZFP36L2 INHBC EPB41L3 SMG6 KIAA1614 TET2 SBF2 FOXO3 JADE1 CCAR2 MPPED2 DGKD HOXA13 RAB19 UBE2H STAT3 B4GALT1 WNT9B GGT7 MGMT UNC79 NDRG1 IRF5 KBTBD2 ZNF641 FSD2 PSMD6 CSRNP1 ACVRL1 PARD3 BCAS3 PSD XPO7 CA2 SLC47A1 HSPA4 SLC9B1 PCK1 TMEM266 ETV5 ZHX3 SOX6 MRPS30 PSMD2 ANKRD11 ETS1 L3MBTL3 GRM4 TANC1 SLC7A13 ALDH1L1 USP38 MYO10 MSL2 PDC PPFIA2 PKHD1 PTPN3 SLC34A1 PDE7A IGF1R ABLIM3 MED1 HNRNPA3 ALMS1 FUBP3 CHMP1A DEPTOR NFE2L2 MAPRE2 WDR73 ARG1 CALCRL SND1 NOG BCL2L14 COL18A1 WBP1L APOE CACNA1S TNS3 HNF4G SMAD7 NT5C3A SUPT3H MRPL14 SLC30A5 BMP4 NFATC1 FGF5 INS-IGF2 SLC22A3 KRT18 CELSR2 CBARP SLC35D1 PDLIM5 BTAF1 COL4A2 CR1L NQO1 PLCB1 NPHS1 SLC44A4 ZNF318 CUX1 AK1 MTX2 NOS3 FOXD2 DMGDH STC1 SHH WDR72 ABO MRTFA CERS2 CRCP NEB PRRC2C AGER ATXN1L LRP2 POU2AF1 CFAP57 HEG1 HES1 PFKFB2 UGT8 TAF4 PRR11 CLDN10 SCAF8 DPF3 RAI14 SALL1 TSPAN9 TBX2 CBFA2T3 HOXD8 POR WIPI1 FBXL20 ANO1 HNF4A PPDPF USP10 ARHGEF26 EYA4 NRG4 CD58 SLC6A12 SLC17A4 ANKRD9 ELL PHLDA2 SLC60A1 DNAJC8 TFCP2L1 PRXL2A OVOL1 GSTA2 SLC28A2 DNAJC16 MEGF10 CEMIP PALM3 TTN PLEC TRHR AGAP3 SP2 TUB SLC6A19 SLC9A4 SLC30A4 MAP3K19 SERBP1 KLF12 ZNF436 KLHDC7A VCL WASF2 PUF60 SLC22A1 DNAJC13 SLC7A9 SLC22A2 GSDMA PPP1R3B NFE2L3 E2F3 MEIS1 TMEM252 RAI1 KLF5 CCDC158 TXNL4A GAB1 TUFM RGMB HGFAC QSER1 VEGFA MN1 MINK1 DAB2 PPARGC1A TPCN2 QSOX2 GCKR USP25 EEF1AKMT2 HPN KNG1 TGFBR2 RBM38 TRAP1 RBPMS MLLT3 AHR GAL3ST1 ACSM5 PCMTD2 MAMSTR PIP5K1B TFAP2B ZBTB46 NCOA7 CYRIA ATRIP MYPN TNK2 ABCD3 RNLS SORD FAIM2 BCAS1 PLEKHA1 CPS1 MIPOL1 PTPN9 GMDS TTC33 INTU ZNF468 BEGAIN RARB HNF1A AMPD1 SPECC1 CLDN14 CPLANE2 ARID1A DDX1 DLG1 LAMA5 MBD5 ASXL2 SLC25A29 JUND DUOX2 TFEB RNF152 TRIB1 CHD9 CNKSR3 CDK5RAP1 SDCCAG8 CHRNB4 SUGCT PDE1A AKT2 GAB2 RGS14 SPEG FGFRL1 MAP2K4 CGNL1 MAF EPAS1 BCAR3 SPDEF LPIN1 ZBTB16 ARID5B OGDHL KCNG4 MED4 HEATR5A LAMC1 CRTC1 CIMIP6 CREB1 CRABP1 RHOA KRTCAP2 CASZ1 GATM CAPN12 LPP DGKH DAPK3 SLC8A1 KCNA7 PPP1R3A DCDC1 PDILT FARSA DNM3 ASTN2 DCDC2 SETBP1 MITF SLC6A13 NUMB FERRY3 RIN3 SORL1 UNCX MAU2 RNF32 SBF1 EML6 PLPP3 PRLHR SENP2 ARRDC4 A4GALT GRB10 CXCR4 EPB41L5 TNFAIP6 DNMBP BCL11B BDKRB2 RRAGD PPP6R2 ZNF607 SKAP2 FST SLC7A6 CYP24A1 MTMR3 UBE2R2 NAV3 SACK1F NRG1 SIGIRR RAD17 INSYN1 SLC15A2 FIP1L1 AKR1A1 NRIP1 MAS1 PRRX1 PRKCZ INO80 CBLB RREB1 APH1B L2HGDH HBG2 RAPSN SVIL

Column: 12882_2023_3443_MOESM1_ESM.xlsx-Supplement_Table_4-Unnamed_3
Genes (366): VIL1 MARCHF3 TFDP2 FUBP3 PTPN3 PRKCZ SCAF8 BCL11B TPPP ZNF607 DDX1 SPEG SLC6A13 ADK LRP2 RAB11FIP4 EVC DPY19L4 MARK3 CYP26A1 NT5C1B-RDH14 SH2B1 TSPAN9 ATP5IF1 SPTBN1 BIN3 CBARP GSTA2 NOS3 CASZ1 TRIM48 ANKRD9 RNLS BANP BCL2L14 PDE7B TRUB1 KLF12 NINJ1 UNCX GNAS AAGAB LAMA5 MIPOL1 TMEM163 ANO1 WNT9B TTN HNF4A ARL15 C17orf67 HNF1B MYPN SOX6 EDEM3 RGS14 DENND6A PIP5K1B E2F3 LGALS7 ADGRV1 MGMT FGF5 UNC5C HMGCLL1 ZFAT TRH ASTN2 SKA2 WDR41 CXCR4 KCNG4 PRXL2A NAA25 SLC15A2 FARSA MAPRE2 HOMER2 TRAP1 TESK2 NRIP1 EPAS1 SLC45A4 PLPP3 DMGDH OR52H1 ATF7 MBD5 RAI1 U2SURP HGFAC GPRIN3 RCOR3 CEMIP SLC1A7 HOXA13 AGMAT FBXL20 L2HGDH SOCS2 ATXN7 MYO10 NRG4 XYLB DACH1 NEB NFATC1 PLEC RIN3 KRTCAP2 AK5 ZNF468 BDKRB2 TRHR QSER1 SLC14A2 KBTBD2 MED13L ETS1 NDC1 DNAJC13 PPFIA2 RREB1 GAB2 WDR72 KCNQ1 CRCP GRHL2 JADE1 ZNF641 MAP3K14 A4GALT PIP5KL1 RAMP3 PITPNC1 STAT3 NEU1 STC1 ARMC9 ZFHX3 MRPS30 AKT2 EIF4G1 SORL1 PIK3R1 TNK2 GPN2 NRG1 EPB41L3 OVOL1 AHR HES1 FAIM2 ZBTB16 PLIN4 RARB DCDC2 OGDHL PPP6R2 PPP1R3A APOE WDR73 POU2AF1 NDRG1 KIF26B SLC39A13 GGT7 DEPTOR FERRY3 SLC22A2 SLC52A1 DPP8 PDE7A OR4C46 PARD3 SUPT3H PPDPF PTPN21 CREB1 SH3YL1 DCDC1 TUB TGFBR2 MXI1 SLC7A2 HEATR5A COL18A1 PKHD1 CBLB CALCRL TANC1 CPS1 CEP89 ABO BMP4 PTPN14 USP10 HSPA4 FOXO3 DAB2 BCAR3 SHROOM3 CD58 CUX1 PRRC2C PSPH APOL3 ARID5B GLUD1 TRIP12 CAVIN4 CHD9 NPHS1 A1CF SLC25A29 SORBS1 RAI14 EPB41L2 PCK1 PDILT DGKH PLEKHA7 PPM1J RBM47 MITF LDLRAD4 NUMB HEG1 RRAGD PHLDA1 IGF1R MAP2K4 DLG1 ARG1 CFAP57 EYA4 OBSCN TMEM239 GCKR UBE2H MN1 MAMSTR EEF1AKMT2 TFEB MED4 TFCP2L1 FIP1L1 ESS2 DAG1 CLDN14 CAND1 AMPD1 ABCA4 RBPMS CLDN10 NAV3 CWH43 ZFP36L2 USP38 MTMR3 INSIG2 GGNBP2 DGAT2 ETNPPL BRD3 APH1B LARP4B NPLOC4 CDC14A SLC47A1 RERG ACVRL1 R3HDM2 SLC35D1 ANAPC2 LAMC1 QSOX2 MAFF PFKFB2 STAG1 SMAD7 SBF2 EXD1 PPARGC1A TBX6 RGMB INS-IGF2 CERS2 MRTFA SVIL COL4A2 SYN2 CD34 FGFRL1 HNF1A UGT8 PTGS2 CA2 HNF4G SND1 CACNA1S MECOM SP2 ERBB4 PHTF2 TBC1D8 TRIB1 MACROD2 SYPL2 FOXD2 L3MBTL3 SHH PIGH CISD2 IRF5 PRKAG2 CHMP1A KLHDC7A SMG6 PDE1A PLCB1 ABLIM3 GRIFIN PKD1 NCOA7 ABCC1 TPCN2 POR KIAA1614 UBASH3B GIPC1 ASXL2 CGNL1 PLEKHA1 WBP1L SENP2 SLC8A1 TNP1 XPC MEIS1 SDCCAG8 WWP1 ANKRD28 PRMT7 SIM1 KNG1 RAPH1 PRLHR RAB2A CSRNP1 STON2 PDLIM5 TNS3 GATAD2A MMP11 CYP24A1 MBNL1 PSD4 SLC9A4 DCUN1D4 BCAS3 AFG2B LPIN3 SLC60A1 WDR1 UBE2R2
